Paper: PMC7647798
Gene lists read by software from the paper's tables and supplementary files (Rummagene). Names were converted to human gene symbols, whatever the organism studied; row order is not kept.

Column: main.nxml--Target
Caption: TTR, DIO1, DIO2, and the housekeeping gene β-Actin, gene-specific primers were used. Primer sequences (**Table 1**)  Primers used for real-time PCR analysis of yolk sac tissue gene expressionLRP2ApoA1PepT1FBP1GYS2TTRDIO1DIO2β-Actin
Genes (6): GYS2 LRP2 FBP1 DIO2 DIO1 TTR
